Source: Rummagene, which extracts columns of genes from supplementary tables. Genes are given as human symbols even where the study used another organism, and not in the table's order.

Genes (229): TRMT5, PHF2, VEZF1, SSBP1, RSBN1, MORC2, PIN4, ROCK2, CDC20, DCAF7, ITCH, HPF1, PSRC1, COA7, NUMBL, NUF2, NGDN, RMP64, CPEB2, DFFA, HBP1, WDR45B, MTDH, ADA, BCL10, TOB2, NOLC1, CDK1, SNX27, BAG4, MECP2, AAGAB, MTPN, STAG2, RANGRF, POLR2J, ZNF3, KAT7, UFL1, CTCFL, CKS2, ILF2, BAZ1B, TRIP12, RTN4, TIAL1, MAP4, UBL5, ILK, ZBTB1, NPRL2, GSX1, OLA1, ZBED4, PLD6, NEIL3, QKI, SCNM1, RBP1, ACSL4, BRF2, PDCD2, BAZ2A, UBE2S, MED10, TRAT1, AGAP2, ETFA, WDR11, MAP9, DOCK7, HMOX1, ELAVL1, RBCK1, CKS1B, GCDH, KAT5, SENP7, COPS7B, TERF2, BAZ1A, RBM4, APOBR, CAP1, NSUN5, RRAGA, NFYA, LIN7A, BSDC1, VRK3, UBXN1, SNTA1, RABL6, MYH9, TPT1, EBNA1BP2, POP1, RBM3, SMAD5, URGCP, KDM6B, SLBP, SRF, TARBP2, RAD54L2, IFT20, TPM4, MRNIP, MIF, GZF1, NRDE2, POLDIP3, HMMR, ZXDA, CASC3, FYB1, ZMYM6, MYC, ATF3, MED20, RAB14, BUB3, RRP36, PALS1, CBLB, ADNP2, EID2, NFIB, POMP, DHFR, ACBD6, DLD, TOP2B, STAG1, SLC25A10, SLC30A7, PCLAF, CCNH, ZBED3, NFKB2, DCUN1D5, LRWD1, FOSB, PPP6R2, TFE3, RAB18, AP4M1, TDG, HHEX, MBOAT7, NUP35, DDX27, FLNC, GMIP, PDIA4, MAEA, MYEF2, SMU1, BTG1, WBP2, RINT1, POLR2A, HMGN5, LRCH4, EIF3E, AUNIP, MCM7, TRA2A, EGR1, CLCC1, TSC1, MYO9A, USO1, TPD52L2, WDR74, PPP4R1, MZT2B, ETV3, PRDX5, EMC8, COX19, PPIL1, SAP18, GMFG, MYL6, CEP63, JUN, IP6K2, SPAG9, PHF14, USH1G, PDCD7, PSMC3IP, HCCS, MED21, RAB1A, MED18, ACAT1, USPL1, ZBTB2, ZWINT, ARL1, AKAP8, NAT10, SETD5, SBDS, LEMD3, RBM14, GCN1, OXR1, DAXX, SUMO3, GIPC1, SSU72, CCDC59, GTSF1, MAT2B, FLNA, INF2, RBM23, TOB1, MTREX, E2F3, MIX23, ID3, PDRG1, BACC1, CNP, DCXR
Column: ppat.1014512.s007.xlsx-Tax1a_vs_Empty-Entry_Name

Genes (222): PALS1, CBLB, APOBR, MTREX, WDR74, RAB1A, MZT2B, NFYA, PHB2, MED21, EMC8, EGR1, BUB3, MBOAT7, MED18, HPF1, ILF2, RBM23, TPT1, ZC3H6, RSBN1, JUN, HCCS, RAB14, BCL10, SPAG9, COX19, URGCP, GTSF1, MYH9, C1QBP, PARVG, AUNIP, ETFA, ARL1, QKI, PDIA4, BTG1, NGDN, STK39, IFT20, ACBD6, MAP4, AP4M1, EIF3I, WBP2, MIF, CASC3, BRF2, KDM6B, ZBTB2, PSRC1, BAZ1B, KAT7, IP6K2, UBL5, SLC30A7, VRK3, PDCD2, DCUN1D5, FOSL2, BACC1, CTCFL, RAB18, FLNC, TPD52L2, RBM3, MZT2A, CPEB2, MED10, SNTA1, OLA1, CDC20, EID2, PIN4, MTMR1, DPY30, DLG1, HHEX, DLD, NFKB2, LYAR, PAX9, POP1, ZWINT, CEP63, HMOX1, WDR11, PAFAH1B1, ATP5PD, TIAL1, GZF1, BLTP2, RRAGA, DHFR, PDRG1, VEZF1, ZNF3, USH1G, TERF2, ACSL4, SRF, MYL6, MAT2B, TFE3, GMFG, GIPC1, GCDH, MED25, HMGN5, PCLAF, SENP7, INF2, TSC1, EPB41, UFL1, ID3, NUF2, E2F3, MCTS1, MORC2, TIMM13, FYB1, RBM4, SSU72, MIX23, SCNM1, RABL6, POMP, TOB1, AURKA, DCAF7, FLNA, ADA, MRNIP, NRDE2, TARBP2, SMAD5, AKAP8, USO1, PSD4, COA7, MED20, ETV3, MTPN, MYEF2, UBXN1, NPRL2, CUL5, RMP64, PHF2, CD3E, RANGRF, NAT10, NUMBL, RBM19, EIF3E, SNX27, CAP1, CKS1B, CCNH, CNP, MYC, USPL1, ZBED3, SMU1, PSMG1, SLBP, PTOV1, CKS2, TOB2, BAZ1A, TRMT5, LIN7A, SUPT6H, PPP4R1, ATF7IP, SAFB2, TRIP12, ATAD2, DCXR, THOC2, POLR2J, PLD6, SAP18, C6orf58, UBE2S, HBP1, FAS, MAP1A, SNRPD1, ORC3, MAEA, NEIL3, BAZ2A, PDCD7, NBR1, RBM14, PAIP1, ZXDA, SRSF8, ZMYM6, TRA2A, NUP35, STAG1, SEPTIN7, PDCL3, NDRG3, ACAT1, LRWD1, MCM2, KAT5, SIT1, MTDH, CLIC4, ATF3, STAG2, SYAP1, NSUN5, ZBTB1, RSF1, NOLC1
Column: ppat.1014512.s007.xlsx-Tax1b_vs_Empty-Entry_Name

Genes (266): RUFY3, MED21, TARBP2, GATA3, WDR45B, RAB18, KAT7, RRP12, SAP18, MBTD1, HDAC6, QKI, BAZ1A, ARHGAP45, PHF2, PPIL1, COX19, DUS3L, LRWD1, ZBED4, PSMC3IP, PDRG1, PARVG, HMOX1, TOB1, SCRN3, FOSB, TRMT5, RMP64, STK39, CKS2, SCNM1, BAG4, HIF1A, ZC3H6, MZT2A, TSC1, SETD5, TUT4, GIPC1, SPAG9, RUNX3, PER1, NFYA, ATF3, POGK, AIMP2, UFL1, CEP76, RABL6, UHRF1, RINT1, NGDN, EID2, CLIC4, CNP, CAAP1, ID3, ZXDA, SNX27, PLIN3, WDR62, AUNIP, HBP1, BAP1, RBCK1, NEMF, MZT2B, BAZ2A, PHF5A, DCXR, C21orf91, E2F3, PPP6R2, NUP35, ADA, BLTP2, MTMR1, SURF6, VRK3, CASC3, FLNA, USO1, POP1, BTG1, MTPN, NAT10, GCDH, TIMM13, MIX23, SUZ12, EMC8, NRIP1, CEP63, MCM2, BACC1, RRAGA, VEZF1, CXXC1, SSU72, H2AX, PSMD2, PDCD2, STAG1, OXR1, MECP2, ZBTB2, KHNYN, BCL10, TDG, CKS1B, SBDS, MCTS1, CEP43, C1QBP, GLYR1, RBM4B, COA7, ETFA, POLR2J, BUB3, PPP4R1, CYRIB, HPF1, LRCH4, MAEA, UBXN1, DDX5, UBE2T, DOCK7, JUN, STIM2, ZBED3, SYAP1, MBOAT7, EIF3E, MYH9, FKBP8, NUMBL, STAG2, PDIA4, ORC3, FLNC, CIRBP, ILF2, TRMT1L, DDX27, TIAL1, MYEF2, ELAVL1, CCNH, WDR74, RBM42, RAB1A, RANGRF, TERF2, ZNF3, STAT2, PMVK, RUFY1, MIF, MAFK, RBM3, CCDC59, MED20, RBM14, TFE3, SLC30A7, RBM4, WBP2, ACSL4, TPM4, POMP, PSRC1, MADD, SUPT6H, USPL1, SIT1, PARG, CDC25B, PPP4R2, ETV3, ZBTB1, MTREX, EGR1, IP6K2, GMIP, EXOC4, KIF1B, C2CD5, NFIB, SLBP, NLRP1, RBM23, ZMYM6, PIP, BRCC3, MED10, HHEX, NUF2, COPS7A, N4BP2, PSMG1, DDX51, RBM19, HCCS, CBLB, BSDC1, PCLAF, GTSF1, RFC2, MEGF8, TOB2, IPO7, MRNIP, PDCD7, SSBP1, GMFG, HMGN5, MAT2B, GZF1, KTN1, DLD, IFT20, UBE2S, IREB2, CAB39, ATF1, INF2, ZMIZ2, BOP1, POLR2I, VAMP8, SSBP4, MED18, AP4M1, LIN7A, UTP6, AP1B1, NSUN5, HK1, RBP1, RAB14, BRF2, MORC2, AKAP8, UBE2O, ARNT, UBL5, DCUN1D5, PEX19, KAT5, WDR11, TRIP12, ACAT1, PIN4, MYC, DCUN1D1, RBPJ, GCN1, KDM6B, SRF, MAP4, SNTA1, NPRL2, MYO9A
Column: ppat.1014512.s007.xlsx-Tax1c-mel_vs_Empty-Entry_Name

Genes (243): LEMD3, GCDH, RABL6, FLNA, NFIB, SSBP1, GIPC1, HMOX1, NPRL2, CBLB, DUS3L, SNX27, TRMT5, UTP6, MYEF2, BAZ1B, LRWD1, E2F3, RBP1, TIAL1, TIMM13, SPAG9, STAT2, MED10, PHB2, KTN1, NEIL3, MED20, EMC8, PLCG1, GATA3, STAG2, ARL1, WDR11, JUN, UBE2O, MCM2, VRK3, RBCK1, SMU1, USO1, UHRF1, PSMG1, PALS1, ZXDA, ETV3, MCTS1, GMIP, TDG, RBM4B, MIX23, AKAP8, RFC2, AAGAB, LIN7A, CXXC1, RTN4, NGDN, SAP18, RSF1, POMP, CIRBP, MED18, MYC, RRAGA, SNTA1, ERC2, RBM14, SCNM1, HBP1, CLCC1, HCCS, RBM42, HIF1A, MAP4, DCXR, SLBP, RBM4, MTREX, MAP9, PHF10, MTMR1, RAB14, DAXX, MAT2B, SAXO6, MZT2A, IFT20, C1QBP, TARBP2, SIK2, EIF3E, NUMBL, TFE3, GZF1, VEZF1, ZWINT, CWC22, NUTF2, QKI, EGR1, KAT5, INTS10, WDR45B, ORC3, MYH9, USH1G, SZRD1, BRF2, SIT1, PDCD7, BAZ1A, SUZ12, MAEA, MED21, UBXN1, HPF1, PARVG, ACBD6, ZBTB1, SEC13, PSRC1, PIN4, HMGN5, TOB2, TSC1, NAT10, KAT7, MBTD1, ACSL4, MRNIP, BUB3, ZNF3, DOCK7, ATAD2, CKS2, NFYA, UBL5, DHFR, PRDX3, NRIP1, CKS1B, DCAF7, MYL6, RAB18, ZC3H6, MLX, SBDS, SLC30A7, MZT2B, STAG1, RAB1A, ZBTB2, PPIL1, H2AX, PAFAH1B1, PASK, USPL1, CLIC4, NOLC1, AP4M1, ATF3, SMAD5, ACAT1, PDIA4, MBOAT7, UFL1, NEMF, SSBP4, DCUN1D5, NUF2, ELOC, ETFA, POLR2J, ESCO1, WBP2, PDIA6, ZMIZ2, RMP64, MECP2, EID2, PDRG1, BAZ2A, NSUN5, TRIP12, PPP4R1, DLD, PDCL3, CEP78, IP6K2, WDR74, ITPK1, PDCD2, COA7, POLR2I, REXO1, ADNP2, BCL10, CASC3, ID3, TPT1, MYO9A, ZMYM6, GMFG, FOSB, BTG1, ADA, KDM6B, SETD5, SUMO3, MORC2, FLNC, TRMT1L, TOB1, BLTP2, SRF, ZBED3, BAG4, GTSF1, SSU72, CCNH, APEH, NUP35, MIF, UBE2S, NLRP1, CEP63, LRCH4, FAS, MTPN, TPR, JUNB, RANGRF, NDRG3, SCRN3, RBM3, RBM23, ILF2, RBPJ, STIM2, BACC1, TPM4, BTAF1
Column: ppat.1014512.s007.xlsx-Tax1c-aus_vs_Empty-Entry_Name

Genes (173): CTCFL, NFIB, POLDIP3, CRTC1, GATA3, ROCK2, SRRM2, ETFB, POLR2A, GAR1, PHB2, ZNF93, AP4M1, RBM19, DAXX, ALYREF, IWS1, CCAR1, LRCH4, FSCN1, SKP1, RBM25, BAG4, SRF, TRA2B, WBP4, SLC25A10, FZR1, BLTP2, RCOR3, SCNM1, KPRP, SLTM, CHD1, H2AX, ZBED4, PALS1, RBBP7, CISD2, NKTR, ZC3H6, RESF1, AAGAB, RBCK1, JUN, TFRC, ERH, MPHOSPH10, ATAD2, HMMR, PSD4, PAFAH1B1, FDPS, HK1, PHF14, BAZ2A, GSX1, IGF2R, CENPQ, TXNIP, TRAT1, AGAP2, IRAK1, DFFA, PSMG1, LEMD3, NDRG3, TFE3, ACAT1, PHF10, PAX9, CTR9, PARVG, MITD1, OXR1, EGR1, BACH1, RTEL1, TIMM13, GCN1, PSMC3IP, RRP8, NUP37, MCTS1, DDX24, SYMPK, SRSF8, LCN1, TNIP2, CPEB4, SCFD1, RC3H2, SON, STAG2, SYAP1, SSBP1, MYO9A, GMIP, MCM2, CCDC59, NOP14, UBL5, AP1B1, SCAF8, BSDC1, GZF1, DDX27, VAPB, MED8, PNPT1, C6orf58, MTMR1, STAT2, ITGB3BP, TERF2, JUNB, DPY30, NCOA5, RBM18, PUF60, RRP36, PBRM1, RANGRF, AKAP8, TRAIP, AUP1, SUPT6H, TDG, HMGN5, OTUD3, TRIM24, MT-ATP6, VEZF1, DOCK7, AURKA, C1D, ILK, CLCC1, USO1, DERPC, FOSB, ORC3, PAIP1, RAN, TANK, C1QBP, CD3E, WDR91, MAP9, TRA2A, C21orf91, PTOV1, LDB1, CWC27, SIT1, ELMO1, GLRX3, VTA1, SNRPD1, MATR3, CLIC4, COPS7B, MZT2A, TADA3, FOSL2, EVL, PUS7, INIP, CPSF4, TPM4, CDSN, SCAF4, CHMP5
Column: ppat.1014512.s007.xlsx-Tax1b_vs_Tax1a-Entry_Name

Genes (205): PAX6, DAXX, CTBP1, DUS3L, CXXC1, VAV1, NGDN, RBM19, EXOC4, USH1G, CAP1, RUFY3, ZFP1, AP4E1, RPGR, STAG2, ROCK2, ORC3, YLPM1, DFFA, KTN1, MYC, UBXN6, ILK, HMGN5, PPP4R2, NUDT21, AP3D1, PCCA, GLYR1, POLR2I, SMU1, COPS7A, RBPJ, GSX1, SLC30A7, BRCC3, UBL5, LEMD3, PALS1, SIT1, BAP1, HNRNPK, RBM45, PTBP1, MADD, FOSL2, FYB1, UBE2O, HDAC6, TERF2, RRP12, MAP9, CUL4A, SCRN3, PEX19, SENP7, RBP1, PEX14, PMVK, SLU7, NEMF, TIMM13, CLIC4, DHX9, USO1, KIF1B, PPIL1, ATF1, PARVG, FUS, NFYA, AP1B1, STK39, VAV3, ILF3, SMG1, PNPT1, DDX5, CWC15, NLRP1, U2AF2, MCCC1, PER1, IPO7, CUX1, COPB1, SLC25A10, GATA3, NEIL3, STAM2, DPY30, FLNA, CKAP5, JUNB, ZAP70, ZPR1, H2AX, WDR62, RUFY1, STIM2, SFPQ, PPP6R3, TUT4, PSMD2, RIOX2, LMNB2, CYRIB, ARHGAP45, N4BP2, RBM42, SRP54, DDX17, HK1, NOL11, FOS, SUZ12, CLCC1, AFG2B, CAAP1, CREB1, C1QBP, CWC27, AGAP2, RINT1, HNRNPL, CENPF, APOBR, NRDE2, TRMT1L, CDC25B, ICE1, C21orf91, SRP14, SYAP1, NRIP1, NBR1, CAB39, LUC7L, ACACA, UTRN, PIP, RBBP6, COPS7B, POGK, RFC2, ZC3H6, WBP4, EVPL, EWSR1, SUPT6H, AAGAB, CEP43, TRA2A, SRF, SPAG7, COIL, C2CD5, BLTP2, MTMR1, RUNX3, HMMR, AIMP2, RBM12, ARL1, PLD6, ITCH, SMAD5, C6orf58, AP2A1, ACBD6, ERH, RBM10, TDG, BOP1, SSBP4, MED21, FKBP8, TAF15, PHF14, VAMP8, MCM2, CEP76, DDX51, MATR3, ILKAP, MZT2A, DCUN1D1, BAZ1B, BMS1, STAT2, SSBP2, MED10, MCTS1, POLR2B, PSMG1, MBTD1, KHNYN, EEF1D, RSBN1, HIF1A, PARG, ATF7IP, SURF6, CNOT1
Column: ppat.1014512.s007.xlsx-Tax1c-mel_vs_Tax1a-Entry_Name

Genes (229): CTCFL, ZNF93, MTDH, PHF2, ETFB, RRP36, EFL1, CENPE, DBNL, MCCC1, PYM1, PSMD4, VEZF1, DUS3L, PPP1R2, SYMPK, MTMR1, COIL, CXXC1, C21orf91, EWSR1, VPS28, ILK, CENPF, CALM3, RBM42, AP1B1, FOSL2, SENP7, UTRN, DDX52, KHNYN, AFG2B, RB1, MITD1, DOCK2, SUZ12, CCDC59, HAT1, AGAP2, HMGB3, ESCO2, PALLD, PDIA4, DNMBP, OSBP, WRN, GAR1, MCM2, PCCA, H2AX, SPAG7, TDG, SMG1, WBP4, DERPC, SOS2, DFFA, PRDX3, NBR1, BTG1, NME1, ACACA, GATA3, AGL, SEC13, U2AF2, MCTS1, CUL5, RSBN1, POP1, LAS1L, GCC2, OXR1, RGPD8, INTS10, KIF15, VPS51, NCKAP1L, LBR, MTCL2, HHEX, BCL10, LSM7, TBCB, SRP14, RBM18, ROCK2, STIM2, SCNM1, ERF, ABT1, C1QBP, PHF14, ITCH, PML, CSTF1, NEMF, PTBP1, PASK, RTF2, MED12, APOBR, TRA2A, REXO1, AFG2A, MZT2A, HIF1A, ATF1, HDGF, PNRC1, CWC22, STAG2, ZBED4, AP2A1, NFKB2, ATMIN, PNPT1, SIT1, APEH, NGDN, GCN1, NME2, TRA2B, CKAP5, HNRNPM, DDX27, BLTP2, PARVG, NRIP1, SRRM2, HMMR, STAT2, SECISBP2L, UBL5, CNOT1, GSX1, BUB1B, OLA1, EXOC4, TTC1, RBPJ, SIK2, STT3B, FKBP3, ORC3, TRAT1, BSDC1, CNP, SSBP4, SUMO3, COPS7B, SLX9, COX19, PIBF1, EVPL, BBX, PAIP1, KIF2A, AURKB, HELLS, CWC27, UTP11, ZXDA, BAG1, CFDP1, TWF2, NOP14, C6orf58, UTP6, SFPQ, POLDIP3, CEBPB, AP3D1, ITPK1, SLC25A10, CUL4A, NSUN5, MORC3, TRIR, CCDC88A, MBTD1, PSMC3IP, SET, GLOD4, CTR9, PPIL4, RFC2, LDHA, RBM3, SCRN3, TRMT1L, NDRG3, CAP1, PLD6, SRF, PHF10, BUB1, CEP78, MCMBP, TIMM13, SAXO6, LARP7, NRDE2, RBBP6, FYB1, ESCO1, POLR2I, SZRD1, ZC3H6, TXNIP, VPS25, TRMT5, INF2, HDAC4, EIF3H, CLIC4, NCOA5, RBP1, PAFAH1B1, PSMG1, ATAD2, EXOC6, ATF7IP, CWC15, FDPS, MCTP1, CREB1, LCN1
Column: ppat.1014512.s007.xlsx-Tax1c-aus_vs_Tax1a-Entry_Name

Genes (23): MZT2A, AURKA, DDX27, SCFD1, PSMG1, HMMR, SYAP1, CD3E, ALYREF, DPY30, CLIC4, SKP1, PALS1, IGF2R, AP4M1, USO1, VAPB, AP1B1, PAFAH1B1, H2AX, ROCK2, POLR2A, ILK
Column: ppat.1014512.s007.xlsx-Tax1b_vs_Tax1a_Golgi-Entry_Name

Genes (36): PLD6, APOBR, AP1B1, CLIC4, COPB1, DPY30, CREB1, NUDT21, H2AX, ROCK2, AP4E1, CEP43, PPP4R2, CENPF, CDC25B, SLC30A7, ILK, DHX9, HMMR, ARL1, PALS1, SYAP1, HDAC6, PSMG1, EXOC4, CKAP5, UBXN6, WDR62, USH1G, RBBP6, CEP76, AP3D1, MZT2A, RPGR, CUX1, USO1
Column: ppat.1014512.s007.xlsx-Tax1c-mel_vs_Tax1a_Golgi-Entry_Name

Genes (36): PIBF1, HMMR, APOBR, MZT2A, KIF2A, AP1B1, CENPF, PSMG1, DBNL, CREB1, AP3D1, DNMBP, PLD6, ESCO2, GCC2, CKAP5, H2AX, KIF15, OSBP, RBBP6, CALM3, BUB1B, WRN, EXOC4, AURKB, CCDC88A, ILK, VPS51, PAFAH1B1, CEP78, CLIC4, MTCL2, SAXO6, ROCK2, DDX27, OLA1
Column: ppat.1014512.s007.xlsx-Tax1c-aus_vs_Tax1a_Golgi-Entry_Name

Genes (119): TNIP2, UBL5, ZC3H6, JUNB, PTOV1, TERF2, RBM19, RAN, CPEB4, VEZF1, BAZ2A, LDB1, SCAF8, NFIB, NUP37, PUF60, CCAR1, CHMP5, SUPT6H, SCNM1, PSMG1, GZF1, BACH1, OTUD3, ALYREF, SON, TDG, SRF, INIP, PSMC3IP, H2AX, PHF10, PUS7, PBRM1, GATA3, NCOA5, AGAP2, GAR1, RBBP7, NKTR, FZR1, ROCK2, SLC25A10, ERH, SLTM, TRIM24, STAG2, RANGRF, COPS7B, TRA2B, DDX24, IGF2R, MPHOSPH10, MATR3, ATAD2, DFFA, SKP1, OXR1, ZNF93, MCM2, CTR9, CLIC4, HMGN5, ZBED4, EGR1, WBP4, RBM25, CRTC1, JUN, RRP36, POLR2A, IWS1, SYMPK, FOSL2, IRAK1, GLRX3, AKAP8, TXNIP, TRA2A, PHF14, DAXX, STAT2, NOP14, ORC3, DERPC, C1D, DPY30, CCDC59, C1QBP, CENPQ, RRP8, MED8, LEMD3, FOSB, ILK, DDX27, RESF1, PAFAH1B1, CTCFL, PAX9, RTEL1, CWC27, TADA3, SSBP1, PHB2, TFE3, ITGB3BP, BAG4, CHD1, SYAP1, AURKA, SRSF8, CPSF4, SCAF4, TRAIP, POLDIP3, RCOR3, SNRPD1, SRRM2
Column: ppat.1014512.s007.xlsx-Tax1b_vs_Tax1a_Nucleus-Entry_Name

Genes (145): COIL, RBPJ, MCM2, RRP12, SURF6, RUNX3, FLNA, LUC7L, PER1, AFG2B, SSBP2, COPS7A, CUX1, C1QBP, PSMG1, NFYA, UBXN6, PSMD2, EEF1D, CENPF, POLR2B, ATF1, NGDN, CLIC4, PPP6R3, PAX6, SFPQ, TAF15, UBE2O, UBL5, STAG2, NOL11, SPAG7, DPY30, HMGN5, DFFA, SLC25A10, BAZ1B, NRIP1, PTBP1, USH1G, ORC3, BAP1, SMU1, FYB1, GLYR1, CDC25B, BMS1, KHNYN, MBTD1, SENP7, SUZ12, DCUN1D1, MYC, DHX9, SMG1, GATA3, POGK, CTBP1, NLRP1, CUL4A, MED21, HNRNPK, FOSL2, ROCK2, COPS7B, YLPM1, HIF1A, ICE1, HDAC6, BRCC3, TUT4, RBM42, SRP14, CNOT1, DDX51, H2AX, NRDE2, LMNB2, CWC15, NEMF, WBP4, SUPT6H, ZFP1, POLR2I, DUS3L, SYAP1, MATR3, PIP, EWSR1, FOS, SRP54, JUNB, U2AF2, SMAD5, RBM45, SRF, BOP1, ZPR1, DDX17, STK39, RFC2, DAXX, PEX19, ILK, PPIL1, CREB1, PHF14, RBP1, TRMT1L, ACBD6, NUDT21, AIMP2, RSBN1, RIOX2, SSBP4, RBM12, PPP4R2, PARG, CXXC1, ILF3, RBM10, IPO7, TERF2, STAT2, AGAP2, ITCH, RBBP6, SLU7, CWC27, MED10, ATF7IP, WDR62, HNRNPL, CEP43, TRA2A, FUS, TDG, LEMD3, ZC3H6, RBM19, PEX14, NEIL3, ERH, DDX5
Column: ppat.1014512.s007.xlsx-Tax1c-mel_vs_Tax1a_Nucleus-Entry_Name

Genes (155): TRA2B, ESCO2, RBBP6, DDX52, TXNIP, PALLD, WBP4, PHF10, MORC3, SRP14, TDG, CEBPB, PASK, PPIL4, BUB1B, ITCH, BBX, UTP6, CWC15, FOSL2, UTP11, ROCK2, RBM42, HIF1A, RBP1, CWC22, TBCB, CTCFL, OXR1, LDHA, RB1, PML, ESCO1, FKBP3, SUZ12, BAG1, SMG1, TRA2A, FYB1, DUS3L, ATF1, PAFAH1B1, PTBP1, MED12, NEMF, CTR9, CENPE, ATMIN, NFKB2, SET, UBL5, MCM2, RBM3, ORC3, SYMPK, SRF, ZNF93, C1QBP, OLA1, STAT2, PIBF1, MTDH, LBR, AFG2B, ERF, POLR2I, NME1, LARP7, CWC27, CUL5, POP1, SLX9, GATA3, SFPQ, HDAC4, U2AF2, ILK, NCOA5, CNOT1, WRN, REXO1, HHEX, CCDC59, RRP36, COPS7B, AGL, KHNYN, CXXC1, ZXDA, PYM1, AURKB, PSMC3IP, COIL, STAG2, HNRNPM, GAR1, VPS25, PSMG1, SAXO6, BCL10, CLIC4, CUL4A, TRMT1L, INTS10, RTF2, DERPC, HMGB3, ZBED4, BTG1, SIK2, BUB1, LSM7, SEC13, RFC2, CENPF, PHF14, NRDE2, EWSR1, NME2, NRIP1, ATF7IP, TRMT5, SENP7, LAS1L, RBPJ, CALM3, NSUN5, SUMO3, MCMBP, ZC3H6, ATAD2, SRRM2, RSBN1, DFFA, DDX27, SCNM1, PNRC1, ABT1, NGDN, PHF2, SPAG7, HDGF, VEZF1, CSTF1, NOP14, SSBP4, CREB1, H2AX, HAT1, SLC25A10, MBTD1, PSMD4, HELLS, AGAP2, POLDIP3
Column: ppat.1014512.s007.xlsx-Tax1c-aus_vs_Tax1a_Nucleus-Entry_Name

Genes (456): SLX1A, UBXN10, CCDC122, AKNA, NR4A3, JMJD7, RASGEF1B, ZBED2, MAN2B1, SLAMF8, S100A1, GUCY1A2, MCTS2, AMZ1, CHD5, TNFRSF9, NCOA7, MPZL3, PIGZ, HYAL3, FAM177A1, CD44, RFTN1, TGM5, PET100, ARRB2, ELL2, LCN12, NR4A2, HDC, CFAP157, SMIM35, TSC22D3, KCTD19, SAP25, THAP2, CD177, ADGRG1, ICOS, ARFRP1, DUSP2, MZB1, CHRNA10, SOX8, CCDC17, MYBPC1, CPXM1, SLCO2B1, ANK2, PDZD7, RDH10, STON2, CDRT15, KAZN, MYO1G, NPC1L1, CHCHD10, ARSA, CSF1, ACKR3, TRAF1, STARD4, CACNA1D, MELTF, ANO9, B3GALT5, ADRB1, SSBP4, CELSR1, METTL27, BRICD5, AMIGO3, CASP9, PPOX, SGK3, FOXRED1, INSIG1, LIME1, SPAG4, RAPGEFL1, HOXB9, CYCS, AK1, BTNL8, BST2, CXCR4, TLX2, RGS1, S100A6, TRADD, CHDH, MFF, MVB12A, LFNG, SEC31B, DXO, CYP4B1, BIN1, ZNF467, ANKRD22, NRDE2, SCG2, SLC2A3, KLHL4, LXN, LAPTM5, ACOXL, WBP1, FNDC11, TINCR, SLC2A11, SRMS, GBF1, ATP1B2, ZBTB7B, BCL2L2, HES4, LYST, GLYCTK, ZNF575, LOXL3, DNAJC5G, MAEA, S1PR1, INO80B, HSF4, NR4A1, CLK2, ATP1B3, GRIK5, SLC7A5, CD55, BFSP1, FOSB, ASL, DAPK2, AR, ZDHHC8, PROKR1, GPCPD1, ACP5, KLHDC7B, KRT2, MOGS, COPZ2, PPP1R13L, NRM, NREP, KMT5C, HERC1, HOXB8, ATP13A4, C1QTNF12, ACRBP, LRP10, DNAJC4, ODC1, FOSL2, LRP1, IZUMO4, IFI27L1, RNF207, ECE1, CD4, ORAI3, NRN1L, REX1BD, ANKRD24, SERPINB2, DUSP22, IL33R, FMO5, LRRC70, MICALL2, TLE1, STAMBPL1, ASIC3, CNKSR3, TTC31, TMEM106A, RXRB, BEX4, CDK2AP2, RORA, CACNG8, LY6G5C, TNFSF8, GSTM5, DRP2, CYP2E1, RASD2, ARHGEF16, TMEM88, DUSP1, TCAP, MMP25, DNAI7, ACER1, MYO5C, CDC37, YJEFN3, FADS3, SPATA9, PKP3, OLAH, MMP23B, TUNAR, MEX3B, XCL1, TMPRSS6, RIBC1, IL2RA, MXD1, SH2D3A, FAM89A, NEIL1, SLC67A1, SLC4A3, SH3RF3, COL6A1, PLCH2, GRIA4, IL36G, TMEM139, ZBTB10, TNFSF4, SH2D2A, SRGN, ACY1, PIK3R5, ROBO3, MAT1A, MFSD2A, NUDT14, PCBP4, TRAPPC6A, KRT1, GLTPD2, SLC35H1, ABTB2, CDK16, DDIT4, ADAMTS10, MBOAT7, BHLHE40, TRIB1, SLC22A13, CGA, SULT1A1, KIAA0040, ZNF683, ZFPL1, IL4R, PTRH1, AHNAK, PDE4B, PACSIN3, CPEB2, LLGL2, LIPH, FJX1, ATP10B, PITPNM1, R3HDM4, SYVN1, HIP1, KLF6, PRR22, CCDC194, KIF1A, TNFRSF1B, PHLDB2, MPZL2, CCND2, FXYD2, FOXP3, TPPP, CIB1, COXFA4L2, ARHGAP15, JMJD4, TMEM74, IL6R, KCNAB3, JOSD2, TOR4A, ITM2C, STAT4, ZFP36L1, ELMO3, TRAT1, NFKBIE, JAML, IL7R, VPS13D, EMD, PLEKHJ1, IL32, POU2AF1, DNAJB5, GNLY, ACBD4, ISYNA1, DEPTOR, SLC24A4, CSRNP1, PCDHGB1, PROS1, APOLTP, SH3RF2, LTBP1, PORCN, LCAT, ADAD2, GPR183, SLC2A4RG, PPT2, B3GNT5, ALOX12, FERMT2, EFEMP2, TENT5A, LONRF2, CCL1, GJC2, ARFGAP2, GZMB, KLF2, C17orf107, MICAL1, PAX5, TCEA2, ABHD16A, TNFAIP3, TKTL1, KRT77, ADCYAP1, FXYD6, TRPV2, RGS2, ERVH48-1, OVGP1, C19orf81, PRR9, HELZ2, APOBEC3B, SLC60A1, DUOX1, SYTL3, SMOX, CD28, RAPH1, RRAS, CCRL2, CPT1B, COL6A2, CUZD1, SERINC2, MAMDC4, SLC22A4, HECW1, CCL22, PEX5, XIRP1, DENND3, ACTA2, SALL4, NFASC, ETV5, CDCP1, FBP2, HGSNAT, UVSSA, EPN2, IRAK2, DLGAP4, MTG1, BACH2, LONRF3, SLC15A2, EGFL7, GNB1L, IRX3, ARHGAP18, HEG1, GPR156, CUTA, CDS1, GUK1, C20orf204, SPRY1, AMPD2, ENTPD2, MYO15B, ARTN, CLEC2D, HEMK1, CCNP, PHLDA1, SPTBN2, HAVCR2, DDR1, GPC1, CSF2, CDC20B, PCYT1B, B4GALT6, SPATC1L, SLC22A14, ALX4, PPDPF, SPACDR, MCC, SLC32A1, PRG2, TINF2, ARHGAP21, SLCO4A1, ROS1, PKIA, DMP1, LPIN1, FRMD8, NAA80, NTRK1, TMEM141, TBC1D3L, RGPD2, MLLT6, CYP27A1, CRYBG1, GBP2, SOCS3, LDHD, NPPC, PTK6, TMPRSS13, FAT2, CST2, IKZF4, KRT3, PLA2G6, SFXN3, SARS2, APC2, SP6, FKBP11, MATCAP1, SPATC1, NAMPT, ISG20, IRF1, ATP2A1, CLDN15, RTEL1, DBNL
Column: ppat.1014512.s008.xlsx-Tax1b_vs_Tax1a-gene_ID

Genes (482): TLE1, PRG2, SLC2A4RG, CCDC122, PPDPF, IL36G, INO80B, ATP10B, MOGS, KCTD19, CCDC194, GNLY, DUSP2, TPPP, ACER1, FAM89A, FJX1, SH3RF2, SLC22A4, CYP4B1, INSIG1, RIBC1, RAPGEFL1, TSC22D3, JMJD4, PRR22, ZBTB10, GBP2, FAM177A1, BTNL8, IL7R, DNAJC5G, CCL22, ROS1, SCG2, ZBED2, MMP23B, KLF2, PRR9, RORA, NRN1L, PHLDA1, ASIC3, PEX5, RAPH1, RFTN1, GPR156, BST2, ACY1, TBCD, MYO15B, MAEA, GPSM3, TRIB1, SPRY1, TGM5, FOXP3, HGSNAT, GLYCTK, VARS1, DDR1, ZNF683, SLX1A, HES4, APOBEC3B, PPT2, ANO9, CYP27A1, MYBPC1, ANKRD24, DAPK2, LRP1, ACP5, CELSR1, PORCN, IKZF4, COPZ2, TTC31, KLHDC7B, CDRT15, LY6G5C, MPZL2, TNFRSF1B, CYCS, MVB12A, NR4A1, NLGN2, AMZ1, BACH2, TRAT1, SLC60A1, SAP25, CCL1, SIRT2, SERPINB2, RPP21, SARS2, MBOAT7, PDZD7, FOSL2, PIGZ, SLAMF8, RNF207, DMP1, CDC37, XIRP1, CD177, NR4A3, CSF2, ISYNA1, BRICD5, KRT2, TMEM74, JAML, LONRF2, SLC7A5, CD44, CD55, BEX4, CGA, DXO, AHNAK, LRRC70, ZBTB7B, DLGAP4, IRF1, BFSP1, GBF1, TMEM141, ADGRG1, SLC2A11, IZUMO4, SOX8, KLF6, ATP13A4, ACBD4, MPZL3, ELMO3, TNFAIP3, PKP3, AMPD2, KIF1A, HDC, COL6A1, ABTB2, ICOS, LONRF3, SLC27A3, FADS3, LOXL3, SOCS3, TMPRSS6, LXN, ARHGAP21, SLC24A4, DNAJC4, ABHD16A, RRAS, LRP10, CASP9, IL2RA, C19orf81, SLC2A3, DBNL, CPXM1, CDCP1, FKBP11, TNFRSF9, CRYBG1, SLC32A1, FOSB, CDK16, APC2, ZDHHC8, LYST, FBP2, MFSD2A, HECW1, MFF, SPATC1, FAT2, EFEMP2, CCDC17, TNFSF4, MZB1, SH3RF3, EGFL7, KAZN, ARFGAP2, PROKR1, NAMPT, CSRNP1, ACTA2, MEX3B, RXRB, SRGN, FXYD6, GSTM5, KRT1, NCOA7, GPR183, NR4A2, CPT1B, FNDC11, SRMS, GUCY1A2, CACNA1D, KCNAB3, GZMB, ITM2C, B3GNT5, ARSA, ISG20, CDC20B, UVSSA, NREP, CHD5, NEIL1, SPATC1L, LTBP1, STON2, TINCR, ACOXL, NTRK1, METTL27, PDE4B, C20orf204, HAVCR2, TMEM106A, FOXRED1, RGS2, ANKRD22, SERINC2, SLCO2B1, DDIT4, ZNF280B, S100A1, KIAA0040, REX1BD, NPPC, BIN1, ETV5, ALX4, CYP2E1, GUK1, JOSD2, TINF2, FRMD8, EPN2, ORAI3, TNFSF8, TRIM39, KLHL4, SYVN1, OVGP1, ATP1B2, GRIK5, DENND3, LAPTM5, HELZ2, ELL2, CLDN15, GPC1, IL4R, PTRH1, SULT1A1, AK1, MCTS2, NFASC, C17orf107, HOXB8, TCAP, PAX5, SMOX, CXCR4, HOXB9, DDAH2, NUDT14, ZFP36L1, ADRB1, MICAL1, SLC22A14, IL32, CHCHD10, ATP2A1, EMD, PLEKHJ1, SEC31B, SPTBN2, DUSP1, MXD1, TMPRSS13, SLC22A13, ENTPD2, ARHGEF16, C1QTNF12, SSBP4, CLK2, CCND2, VPS13D, SLC67A1, FMO5, HYAL3, DUSP22, ERVH48-1, AKNA, DEPTOR, YJEFN3, QTGAL, CNKSR3, TRPV2, MYO1G, CLEC2D, PLA2G6, DRP2, ARFRP1, ODC1, ADAMTS10, KMT5C, TKTL1, RDH10, LIPH, NFKBIE, HEMK1, CDK2AP2, WDR81, SAPCD1, LPIN1, KCNQ2, PCBP4, ROBO3, PPOX, TCEA2, TMEM88, BHLHE40, GPCPD1, SPATA9, RASD2, ARHGAP15, ECE1, KRT77, PCYT1B, PRPF8, SALL4, HSF4, DUOX1, PHLDB2, ZNF467, XCL1, S1PR1, POU2AF1, LDHD, NAA80, KRT3, LENG8, SLC15A2, RGS1, MTG1, HERC1, GLTPD2, CD4, ACKR3, PROS1, PITPNM1, GJC2, RGPD2, SLC4A3, MLLT6, NEU4, GRIA4, OLAH, IRAK2, WBP1, HSD17B8, CIB1, MAMDC4, SPAG4, MCC, CSF1, SGK3, STAMBPL1, CUTA, PET100, SH2D2A, LCAT, RASGEF1B, LCN12, ZNF575, CFAP157, STAT4, SFXN3, MICALL2, STARD4, LFNG, SYNGAP1, SLCO4A1, IL6R, CHDH, TMEM256, ANK2, TENT5A, TRAF1, SH2D3A, MELTF, ARHGAP18, NRM, SYTL3, RTEL1, FXYD2, SPACDR, CPEB2, B3GALT5, NRDE2, PIK3R5, LTB, DNAI7, B4GALT6, IL33R, CD28, TRAPPC6A, TRADD, CACNG8, TBC1D3L, GNB1L, JMJD7, TUNAR, BCL2L2, ACRBP, TAPBP, CUZD1, LLGL2, ARTN, ARRB2, TOR4A, TCF19, ID3, UBXN10, LIME1, SLC37A4, ADAD2, DDX39B, FERMT2, MAT1A, MAN2B1, CCRL2, PPP1R13L, PACSIN3, ZFPL1, HIP1, ALOX12, R3HDM4, EGFL8, PKIA, AR, TLX2, TMEM139, PCDHGB1, PTK6, ASL, MYO5C, NPC1L1, CHRNA10, PLCH2, S100A6, HEG1, IFI27L1, SP6, ADCYAP1, MMP25, ATP1B3, COXFA4L2, CCNP, MATCAP1, CDS1, THAP2, COL6A2, SLC35H1, DNAJB5, SMIM35, IRX3, AMIGO3, CST2
Column: ppat.1014512.s008.xlsx-Tax1b_vs_Tax1a-external_gene_name

Genes (236): NFKBIL1, SFTPB, KIAA1217, KLHL31, DHRS2, PTGER3, RUBCNL, APOD, SORD, STAT4, TMPRSS3, RBMS2, KRT7, ACSL1, CX3CL1, LNP1, GZMB, XIRP1, P2RX5, TRIB1, PTX3, PRR5L, PIP5KL1, DENND4A, SRGAP3, CCR8, PYGM, VCL, IL10RA, AMIGO3, PDE4B, IL6R, IL2RA, SOCS3, RHOBTB1, NR4A1, MARCKS, EOGT, OSBPL6, BEND6, GCNT4, CERKL, NTRK1, SLC7A8, NDE1, LRRC17, SPATA16, CLDN15, ZBTB46, EGR3, GPR183, P2RY11, SIX3, DIP2C, DNAI1, EVL, H2BW2, CFH, CYP2E1, AVPI1, KIF13A, GRIN3A, MCC, GPRC5B, CXCL2, IL36G, BCL2A1, PIK3C3, CD1C, TMEM120A, SEMG2, C3, ST3GAL6, CXCR4, GPR55, TGM5, PLCH2, F2RL2, WHRN, GHDC, TINCR, IRF2BPL, SCG2, ENTPD2, SNURF, COL6A1, WFIKKN1, SNTB1, LHX2, CCL22, TSPOAP1, DGKA, ENC1, KRT3, ADGRG3, SLC6A12, ARC, DOK7, DUSP10, HEG1, CRTAM, ALPK2, SAP25, CYSTM1, JAG2, LEF1, TAS1R3, CRMP1, MMP9, PATL2, MPZL2, SECTM1, SH2D2A, AR, TMEM178B, B3GALT5, TMEM158, GLIS2, TAGAP, HDC, GBP6, CHDH, SPATA9, PPT2, FJX1, FHIP1A, SLC4A3, LFNG, ADGRG1, KREMEN2, FASLG, BDKRB2, GAL3ST4, C1QTNF12, COLGALT2, ACSS2, C3AR1, RGS18, TSHZ3, CXCR3, CD109, TNFRSF9, C2, GADD45G, SMNDC1, ENTHD1, DMP1, EFNA5, MMP14, ADAM9, ATP8A1, ISM1, SHANK1, CTSK, LRRC55, SOX8, ATP4A, PDGFA, ZFHX2, COL28A1, NFILZ, GPD1, LASP1NB, RASAL1, ICOS, SH3RF3, SMPD1, IL33R, GFPT2, GPR35, HMOX1, KRT77, KCNE5, KRT2, TMEM64, FCRL3, HSPE1-MOB4, ATP9A, CSF1, ZBTB9, TBX19, NEO1, RASGEF1B, ATP1B2, MYEOV, B3GNT9, TMEM88, TMOD4, IGFBP4, RRAD, SAMD15, IRAK2, ADGRE2, DDIT4, NECTIN2, TLE3, EFEMP2, CD1E, FNDC3B, BHLHE41, RNF223, CHRNA3, RHOV, CFP, ZNF467, STAC, COL16A1, ANKRD37, ONECUT1, RYR2, ITM2A, RAET1L, FOS, DLX3, TINF2, PER1, CMC4, ACCS, GEM, KLF2, CXCL8, OLAH, AZIN2, CDC20B, BNIPL, HHIP, ITM2C, CRPPA, SYT6, KLF10, TNFRSF1B, PROKR1, TUNAR, FOSB, SPAG1, PEAR1
Column: ppat.1014512.s008.xlsx-Tax1c-mel_vs_Tax1a-gene_ID

Paper: PMC13537692 (part 1 of 2)
